Gene lists read by software from the paper's tables and supplementary files (Rummagene). Names were converted to human gene symbols, whatever the organism studied; row order is not kept.

Genes (10): BMP1 BMP10 BMP15 BMP2 BMP3 BMP4 BMP5 BMP6 BMP7 BMP8B
Column: ijms-23-06983.nxml--Signalling_Protein
Caption: signalling through this mechanism and the osteogenic processes that they initiate are summarised in **Table 2**  Overview of BMPs and their role in major cellular process and heterotopic ossificationBMP1BMP2BMP3BMP4BMP5BMP6BMP7BMP8BMP9/GDF2BMP10BMP11/GDF11BMP12/GDF7BMP13/GDF6/CDMP2BMP14/GDF5/CDMP1BMP15

Paper: PMC9266941
